Source: Rummagene, which extracts columns of genes from supplementary tables. Genes are given as human symbols even where the study used another organism, and not in the table's order.

Genes (17): CEBPA, AR, ASCL1, SP1, RB1, REST, ZEB1, TP53, PGR, GATA4, E4F1, CDX2, DDIT3, PHB1, PCGF1, IKZF3, MYC
Column: 11658_2025_Article_704.nxml-Table_1-Involved_TF

Genes (93): ESR2, CEBPA, IKZF1, RARA, NR0B2, STAT3, HSFY1, NCOR1, RORB, PITX1, HIC1, ASCL1, ZNF398, NFATC2, BCL6, NANOG, NKX2-1, SP1, PKNOX2, RORA, CIC, JUN, AHR, SREBF1, JUNB, PPARG, RELB, SMAD9, SOX2, GLI1, ZKSCAN2, ZIC2, TBXT, ZNF212, PBX1, TFAP4, AR, LBX1, HOXD3, NR4A2, MYC, E4F1, CDX2, FOXN1, FOS, RXRA, EPAS1, REST, ZEB1, HOMEZ, NR1H4, RARB, SOX4, HES6, SMAD2, RUNX1, KLF1, TP73, VAX2, FOXO1, OTX2, ZBTB7A, E2F4, RBPJ, ESRRA, NR1H2, ADNP, TP53, HOXB13, NR2C2, BHLHE40, CREB1, TP63, ESR1, TSC22D4, IKZF3, PBX4, KLF4, PGR, E2F6, ATF3, POU5F1, E2F1, GATA4, MEF2C, TCF4, NFATC1, SMAD3, RARG, FOXE1, CEBPB, NR3C1, CTCF
Column: 11658_2025_704_MOESM1_ESM.xlsx-5_grouped_human_TFs-SWISNF_int-Subtable_5_Grouped_processes_in_which_human_SWI_SNF_complexes_interactors_TFs_are_involved

Paper: PMC11895388
